Source: Rummagene, which extracts columns of genes from supplementary tables. Genes are given as human symbols even where the study used another organism, and not in the table's order.

Genes (408): METTL15, UBE2O, AP5S1, FAM174B, EPB41L3, TMSB15A, TRIB3, ALKBH5, LONP1, PTPN20, THNSL1, RET, AMBRA1, VAPB, SHANK3, ESRRB, POLD3, PPP1CA, ZFYVE1, GRK3, GATD3, GNAL, ASMTL, CHGA, ATCAY, ADSL, HABP4, PANK2, JPT1, SACK1H, PANK1, TMEFF1, SLC9A6, VAC14, ADAM11, ZNG1F, FAM156A, CACNB3, HK1, CALB2, ADCK2, CFAP61, TENM4, SLC35E1, ZNF821, BOLA2, ASB6, RRN3, AP3D1, SLC7A1, CNTNAP1, HS6ST3, TBC1D24, INHBC, WNT11, ACTR6, ATP6AP2, FLT3, XRCC1, INPP5J, TSPAN7, PDCD2L, ZNF324B, FAM161B, RBM18, UBE2G1, KRT81, ZNF74, C2CD2L, ADGRA1, YWHAB, SACS, PDXK, CKMT1A, TOX2, TTC9B, TTC7B, CLTCL1, ZDHHC24, TSPOAP1, L3MBTL2, PIANP, DCAF11, LY6E, KCNH3, PSMC4, B4GALNT1, XPOT, HSP90B1, ADAM9, SSTR2, SORCS1, SLC35F2, ANGPTL6, ST8SIA2, PGAM5, COL2A1, TCF25, CRTC1, GPRASP3, MFSD11, CRIP2, ZXDB, PLD3, ZNF830, MAPK8IP3, CPEB1, MAGIX, NTHL1, POLR1G, FOSB, CFAP20, TEDC1, ZNF365, XKR9, VWCE, PTDSS1, CA12, VPS11, CACNA1H, ARMC7, RFK, CYGB, LETM2, ZNF324, RASD2, TOMM40, RNFT2, ESYT1, DGCR2, GPRIN2, DDN, DOC2B, MEGF8, AP1G2, SPRED1, FSIP1, ZNF286A, RNF6, KAT14, PDZD7, DYRK1A, LY6H, MYCBP2, ATXN7L3, PAK5, RAB12, ZNF587B, INSM1, BRMS1L, SLC2A3, BSPRY, CDC25B, KISS1R, BMP4, PDGFD, UTP4, HPS6, AMFR, SARM1, IGFBP6, ZNF610, SLC35F4, PNMA8A, LHX6, PBX4, ZNF668, LRRC56, RPTOR, SRRM4, PNPO, ZNF416, ERCC2, MADCAM1, CHRDL2, TLE6, FBXO3, XIAP, PTPRA, GOT1, RTL8C, G6PD, CMTM4, LINGO1, RAC3, IRGQ, TP53I11, CDH3, INTS5, COG1, TAFA2, CNTN1, FKBP11, FAM120A, OPRK1, CYB561, RCVRN, PACSIN2, NEFL, FBXL19, RNF128, SUSD1, KIAA1549L, USP5, TMTC1, TMEM132D, MTDH, TRIM3, COMMD3, CACNG8, XBP1, SLC66A2, GSE1, MRTFB, MGAT3, CRYGN, MCAT, DYRK1B, PRMT5, UTP14A, ZNF585A, MYRFL, TNFSF9, CAPN1, USB1, SLC2A13, DAB2IP, HSPA14, SPINT2, SSTR1, OPTN, TCERG1L, ASXL3, PNCK, USP11, GRM8, TMEM25, FTSJ1, MAFG, CYP2E1, SLC25A15, MGRN1, SYT1, DDX10, MAP3K9, OTUB2, MEIOC, TMEM63C, SLC16A7, UBE2D1, NLRP2, CCNA1, TOP6BL, ARHGEF7, LENG9, IKBKG, GGA3, VAMP1, GCHFR, RPP25, BEGAIN, BRF2, PSPN, TBC1D13, KLHDC4, HSPA12A, MAP4K2, STMN4, ZNF615, CRY2, CCDC106, GNAO1, CHUK, KCNK9, PSMD3, PIP5KL1, SKIDA1, CES3, ADAMTS8, OCRL, AKAP8, CAMTA2, FAR2, NECAP1, PRDM12, SNAPC2, LIN7A, CLPTM1, CAMK1D, FAM133B, NOVA2, CACNA1A, FAM117A, CRABP1, RTL6, GDE1, URB1, SYNGR3, ARHGDIA, MIS18A, OSBP2, FRMD3, RPA1, CA11, PCSK1N, STK26, RASGRP1, AKR1E2, CORO7, TRPV6, SQLE, PLXDC1, MYADM, GSKIP, QTGAL, VN1R1, GJD2, SLC24A2, SLC27A2, HSPA8, GLG1, CHP1, ZNF554, MMD, PCDH19, HSP90AA1, FAM234B, CALML3, GLYR1, ERC1, CDHR1, USP2, FRAT1, EIF2S3, KCTD14, THYN1, PIWIL2, ABCF2, PLPPR3, XKR7, ARC, DUS1L, RPAP1, RILP, HYLS1, ISLR2, STRIP2, DNAAF9, UNC79, SEMA6B, NRG1, VPS51, ACTR1A, CBX8, OSGIN2, FZD3, POLRMT, DIP2C, ATP2A2, NCAN, SUPT16H, MAPK6, DSN1, ZWILCH, SLC35E4, FAM216A, ADAM12, HRK, ZWINT, FSD1, MICAL2, TMED3, CLTC, MED6, PKP3, GLCE, ATXN7L3B, EN2, MYPOP, PIP4K2B, SLC38A6, GALC, TSNARE1, ADGRL1, COL5A1, SLITRK1, PYCR3, FADS6, ZDHHC13, GOLGA2, KCNJ4, TOX3, TMEM248, NLK, RAB40B, PNMA8B, LYPD5, TFAM, KITLG, RAD51AP1, PTGES3, SLC12A6, RBM20, COL6A1, DDX25, SPHK2, APAF1, STARD5
Column: elife-70779-fig8-data2.xlsx-Raw_enrichment_results-Unnamed_80
Caption: of the adjusted p-value of each term. See also Figure 8—source data 1 and **Figure 8—source data 2**  Enrichment results of the genes in the consensus module (colored ‘turquoise’)

Genes (405): CHAMP1, FKBP11, PRPF40B, GNAS, SYNDIG1, RAC3, RASGRP1, CALM3, ZNF169, HRK, MMP15, SYT15, CAPRIN1, DUSP26, TOMM34, PTPRR, FAM171A2, FUT1, ZNF549, GLG1, TSPYL2, KIF12, CHUK, ELAVL1, ACAD8, M6PR, ARHGDIA, ANKRD52, KCNA4, MYBBP1A, LBHD1, LZTS3, RIMBP2, HSPA14, WASF3, OTUD5, SEC23A, HABP4, MBOAT7, ARHGAP36, PANK2, TMEM74B, CFAP410, ICAM5, TTLL12, TAFA2, TBC1D30, DUOX2, PTPRM, NAPB, DDX25, OPCML, NAGPA, AMER1, TTC19, ANKRD16, KIF20B, PYCR3, MIEF1, SLITRK5, COL13A1, SEZ6L, ATP6V1H, CSNK2A2, NIPA2, RAB37, HNRNPL, LINGO3, CILP2, FBXW8, POLR1G, SYT12, BLTP3B, LAPTM4B, AP3B2, HCN2, TRIM69, PDZD8, NELL1, CDKN3, NOG, UBE2D1, TTC8, GRB2, ITPKA, PKD1, MAZ, NUDT21, GLT8D2, VPS39, PDZD4, CASK, MSL1, GART, ZNF14, FRAT2, ADNP2, ADGRB1, PHYHIPL, SCN3B, TAB3, SYNJ1, MGAT5B, PSMC4, SLC25A41, FHL1, AMFR, FTCD, PLPPR1, CATSPERG, ITGA3, AKAIN1, RAB40B, CARMIL3, SPTBN4, EGR2, C11orf87, RASGRF1, NMT2, DMXL2, SYCE1, TRUB2, LRRC56, MARCHF9, UBQLN1, MEIOB, BBIP1, CHRDL2, TMTC1, SLC23A2, FAHD1, CYP1A1, FAM90A1, SMIM17, SYT7, SFXN3, SMG8, MAP3K10, CES5A, ZSCAN18, CNTN1, SYP, KBTBD7, CAPRIN2, PPP1R37, SRXN1, SFXN2, CDIP1, CLPTM1, GPRASP1, TRMT2B, RBBP9, PFKM, PRKAG2, NRSN2, GPR162, PPFIA2, IPO4, LIG3, IKBKG, OCRL, BABAM1, PSCA, C16orf95, JPT1, RBFOX2, ZNRF1, CYGB, PPRC1, ASB2, WNT5B, GAS7, CACNG8, ARHGAP20, FXYD7, ENO2, LRRC49, PPM1H, CRB3, MPND, IGFBP6, PPP5C, ZIK1, LMNTD2, LY6H, RABGAP1, GPC3, LCTL, TANGO6, FITM2, BCL2L10, SRC, UNC119, UBE2I, ACY3, GVQW3, DKC1, RIC3, SLC7A1, H4C16, OLFM1, GALNT17, ASMTL, CDC50B, DEPDC5, FGF22, ATG13, PPP2R2D, KCNC2, CBX4, TIGD3, TRPM2, TMOD1, THUMPD1, RPUSD4, RHOV, IRGQ, ACOT4, NUP88, LHX6, MLLT3, CDIN1, MAFG, TBCD, FSIP1, SLC25A17, WIZ, NGB, COQ6, THOC5, FASN, DLK1, EIF4ENIF1, EXTL3, PRIM1, NUDT4, TRAF3, TOR1A, SCARF2, LIN7A, PPP4R4, CUX2, EFTUD2, XPNPEP1, TIPE1, TVP23B, LIAT1, FAM131B, ASH2L, ANAPC7, AZU1, NPIPA5, RASGEF1A, TRAPPC9, HOMER3, ZNF528, CACNB1, STX1B, CDK16, PLEKHA2, PROSER3, SLC9A5, TUBB3, GRINA, SNAP25, SLC25A15, NOVA2, PRICKLE1, ARMH4, BCL11B, SHH, NUP50, TRIM35, TM9SF4, METTL22, MYG1, DCAF4, HERC1, IFFO1, MINAR1, REM2, KCTD2, SCAMP5, NT5DC3, NARS2, LHB, APC2, GABPB1, BRAF, PNMA2, FBXO33, LARP4B, JMJD6, KATNAL1, ZNF28, PRDM11, B3GALT5, KCNA1, CTSF, OSBP2, SND1, LRIT2, LRRC28, PTF1A, PHLDB3, NUP93, KCNH6, ATP6V0C, CHPF2, KNDC1, MEX3B, CBARP, PRPH, ARF3, SMKR1, ZNF623, RPS6KA5, PRSS8, ZSWIM4, CAPN1, INSYN2A, GNA11, CWF19L1, EBP, SYT15B, BRSK1, PRR15L, CALML3, CALB1, NPTXR, THY1, ANKLE2, DACT3, CHMP1B, MSC, SLC39A14, ADAM11, WASHC5, SLC1A6, FAM174B, SMIM10L2A, KCNN4, PPP2R5B, MOAP1, PRPS1, GATD3, STK26, MAP3K9, CIT, GPR176, VPS50, NDUFA9, GRIA4, CALB2, DNAJA4, TSPYL5, ZNF875, NUMBL, ZNF57, GCNT1, ABCG4, ZNF223, EEF2, NIP7, ELK1, FIBCD1, ZC3H7B, CDH24, PPP1R12C, PHLPP2, XRRA1, SHROOM2, HAS3, QPCTL, CPAP, TEDC1, SEPTIN5, RTN4RL1, ANKRD42, RAP2A, CCDC3, ADAM32, DOLK, NOTUM, BMAL1, GPR158, BEX1, MAPK8IP1, INHBE, NDFIP2, NOL4, RRN3, CDT1, MCOLN1, SLC25A25, FBXO3, PTRH2, BECN1, ATRN, ARCN1, ZFP37, RALBP1, NTHL1, VMA12, LPCAT4
Column: elife-70779-fig8-data2.xlsx-Raw_enrichment_results-Unnamed_81
Caption: of the adjusted p-value of each term. See also Figure 8—source data 1 and **Figure 8—source data 2**  Enrichment results of the genes in the consensus module (colored ‘turquoise’)

Genes (410): GGA3, TRIM72, AAGAB, ZNF410, GALNT8, EVPL, EPB41L3, SOHLH1, TULP2, DNMT3B, PTPA, IPO5, SLC25A45, AMN, TFE3, QTGAL, UBR7, SLC45A4, PPFIA2, FTSJ1, LYSMD4, CAMSAP3, SACK1G, ZNF623, RIC8A, ZNF93, UBXN6, NF2, TLE5, SMNDC1, LRFN3, ATP8A2, PYCR3, LTK, RABGAP1, SAMM50, SMARCD3, PVR, FBXW8, PPHLN1, GAL, CBX6, LDOC1, FAM171A1, HEXIM1, TUBGCP2, SUMO3, IL11, ACTR5, MYG1, SLC16A7, LTBP4, SARM1, ZNF304, TJP3, TRAPPC6B, LRFN5, SYT5, HSD11B1L, PSMD7, GNB5, MARS1, PRRT2, MROH1, CAPRIN2, ZNF707, KLHL33, ZNF534, RAB40A, HIF1AN, DBNDD1, COL27A1, MISP, BAIAP3, FBXL20, LRRC36, XRRA1, ERICH5, HS6ST3, CDKN2D, RYR1, ADAM9, LILRB5, LYPD5, LRRC28, USP2, NOLC1, EFNA2, KCNH3, MPHOSPH8, PRUNE2, ZSCAN22, TMEM185A, TUBGCP5, GLYR1, SLC7A8, SIM2, TIGD3, P3H3, ZNF821, TEF, CDON, MMP17, BSCL2, TFAM, PGAP4, MEIOB, LRRC4, MAPRE2, DACT3, STK26, JPH3, KBTBD3, USP20, TMOD1, ZNF530, OPTN, ZNF317, WDHD1, TOMM40, NIPA2, SLITRK1, CCDC87, DPYSL2, ALG1, DUS1L, LMO1, CBX5, PTPRE, SLC35E1, CCDC144A, PALM3, HSP90AA1, KICS2, NAV3, NKPD1, SYN1, CCDC88C, MED16, TENM4, ZFYVE1, TRPM2, MFSD11, APMAP, SIAE, RCN1, FAIM2, RAB26, SYT13, BMERB1, DACT1, STRBP, KIF12, FSIP1, LY6K, CHTF8, SCRT2, WASHC2C, FBXO22, TXNRD1, PTPN20, PWWP2B, KCNA5, PUS7L, FAM222B, RGS6, STAU2, ARC, AR, CLCN4, ANO5, LRRTM3, CYP46A1, NPAS1, KAZALD1, PITPNB, GJD2, SUGP2, TBC1D16, SYNGR3, LYSMD2, UBL4A, CPEB1, C2CD4C, SULT4A1, ARF3, TRIB1, FOXRED2, PAK1, DDX6, CERK, IFNAR1, TBC1D25, TMEM178B, SLC37A1, DAGLA, SAMD14, GEMIN4, DENND5B, PPM1H, BTBD1, DDRGK1, SHROOM2, TDP1, LMAN1L, TRPC5, CASD1, NMT1, CFAP410, VPS18, TTPAL, CHRM4, PTGES2, B9D2, SDR9C7, GPC3, TUBB4A, GLB1L3, MPPED1, SYS1, SNAP29, WIF1, ZNF468, CSTPP1, GABARAPL1, DUSP4, SLC6A15, CHRNA5, RNF24, BICDL1, RASGRP1, CLTC, VAPA, CDS2, CAPRIN1, CALM3, FOSB, TRIB3, PTGES3L, UBE2H, EIF2AK4, TUNAR, MBOAT7, GPR12, LSM14B, FBH1, GNPTAB, DYNLT3, CDCA5, ADAT1, GALR2, AKAP8, ARMCX1, HTR7, GALNT11, CCDC47, APPBP2, ERCC6L2, ZC3H7B, AMDHD1, CS, MAFG, ZNG1E, ARVCF, CALN1, PROSER3, PRNP, SGSM2, NKX6-3, SRPRA, MYADML2, MAP3K10, FBXL14, UNC5D, XRCC1, ACAD8, ME3, ADISSP, CFAP20, L3MBTL2, PCNT, GRIK4, RMI1, CCSER2, ABAT, CACUL1, DPY19L2, SORD, PDHX, FBXO27, AFG3L2, GNAO1, MPP1, GAD2, CCAR2, ARHGAP20, RAB12, STAR, MTDH, ZBTB25, SHOC2, RAD51D, ELAC2, PKD1, SNPH, WDR37, ZBTB7A, DIRAS1, H2AJ, NEU3, CACNA1F, ENTPD6, LMBR1, LRRC20, CUX2, ZNF134, NDRG4, CRB3, NUP93, DGKE, UBL3, SLC27A4, PIANP, PLK5, FDXACB1, ANKRD16, BTBD10, TBCD, NMT2, AS3MT, CSNK1G1, TCAF1, REXO5, FOCAD, FAABTP, SLC9A7, HECTD4, ARMC7, ZNF682, XKR4, GMPR2, PTK2B, RASSF7, EIF4ENIF1, TMED3, POMT1, GRK2, CCDC184, ABHD8, CSNK1D, CBFA2T3, MTRF1, BRCC3, OGFOD1, ALOX15, CPNE6, LTBP2, OTUB2, THAP10, GNB1L, RRP12, LIN7B, TMOD2, ARL2BP, MNT, NECAB1, FGD1, DMWD, SEC23B, ZNF668, CCNDBP1, TMED6, LMNTD2, MRLN, TTC9B, PDPK1, RAPGEFL1, TMED8, TCEAL1, RPAIN, RBP5, CCDC6, THNSL1, UBE2O, TK1, ERCC6, AHSA1, HSPH1, NFE2L1, SLC30A4, PISD, HSP90B1, KBTBD6, GPR158, TESC, ISM1, DDN, PPP1R37, JMJD6, FADS6, HPRT1, ZNRF1, YWHAH, MEIOC, ARNT2, M6PR, NANS, ZNF569, TMEM62, CWF19L1
Column: elife-70779-fig8-data2.xlsx-Raw_enrichment_results-Unnamed_82
Caption: of the adjusted p-value of each term. See also Figure 8—source data 1 and **Figure 8—source data 2**  Enrichment results of the genes in the consensus module (colored ‘turquoise’)

Genes (400): DYRK1A, CCDC25, NEUROD2, THEM6, RASL11A, PIP4K2C, LRTM2, RNF6, SLC23A2, GGA3, CYGB, POP1, RABGGTA, RAB35, LRFN3, MINDY3, MAGED2, HYOU1, ADAM32, SULT4A1, GATD1, STRBP, MYPOP, MEIS2, SHC2, TAFA5, DZIP1, THY1, LAPTM4B, RPAP1, CHRNA3, CNTNAP2, CTXN2, TANGO2, JPT1, ZNF574, FDXACB1, RAP2A, GGNBP2, ZNF367, PLD6, SPTB, ACP2, PHYHIPL, EIF2AK4, MSL3, UTP4, SNCG, FBXO21, SNPH, SHF, GRB2, DOC2B, EIF5, TYW1B, LHB, KLHL35, TAFA2, TSPAN19, ZNF707, FSIP1, MAGEL2, LYSMD4, CELF2, SACK1H, PSCA, ACOT8, CASKIN1, ZNHIT2, RBFOX1, MAGEC3, RASSF7, RTN2, GNB3, AGK, LRRC37A3, GNS, ZNF570, WFDC2, KREMEN1, TMEM117, RUNDC1, ZSWIM9, PLD3, BCAS3, CAMTA2, PTMS, HEXIM2, UBXN6, UBE2W, UBE2L5, PPP1R3F, TNFSF9, RTL6, COPB1, PPP1R1A, OSBP2, NUMBL, TESC, BRF2, XRCC2, ABAT, PIP4P2, TRAF3, GNB5, FLYWCH1, MOCOS, DCAF4, NECAB3, ZNF628, RTL10, AP1G2, FBH1, NOTUM, LONP1, SCYL1, BAG4, DEPDC5, TRPM2, ADRA1D, PGS1, PPP4R4, CEMIP, ATOH7, CBX5, GIT1, CARM1, NLRP2, PNMA1, STK24, TIMP2, SGSH, PDHX, ATP6V1G1, CHAC1, ZNF222, VAT1L, INPP5A, SAMD15, CDK17, PRSS36, MACROD2, GLB1L2, SNAPC2, BTRC, MYO5A, TERF2, SLC25A45, CDH8, PFKP, ANK1, CERS3, RNF157, GLOD4, SSTR3, NRG4, ZC3HC1, ACBD4, ZNF426, ZNF554, QTGAL, LIN7A, EPX, SLC35F4, HSD11B2, FANCM, MINAR1, NT5DC3, MSL1, ZCCHC18, SVIP, CAMSAP1, CYRIB, CSDC2, SENP8, SYNGR3, DNAAF9, SIRT3, ADGRL1, UBE2L3, AFG3L2, CDK16, BUB1B, CYP2E1, CACNA1G, PKNOX1, FLOT2, PTPRM, PSMD7, TUBGCP5, ZNF623, HNRNPL, GPR158, TMEM121B, B3GLCT, KANSL2, ASB6, CPLX3, SPTBN2, ALKBH6, PPP2R2D, PPP1R3E, ZC3H7B, WDR13, EID3, GLG1, SRPRA, BRAP, VWA8, ZW10, BABAM1, GEMIN7, DISP2, SEMA6B, DACT3, GNA11, PDZD7, HOMER2, ZNF365, BICD1, TUBGCP4, ARMC6, SACS, SS18L1, TBCD, RAB9B, ZNF132, SYT15B, FOXK2, CLSTN3, ZNF658, MARK4, SEZ6L2, SCX, KLHL13, ZNF626, ATP6AP2, RUSF1, IRGQ, MAGIX, TESMIN, VPS13A, RHEBL1, FJX1, PCBP3, TBC1D25, PRPF40B, NUP93, CORO2A, ZNF551, AMFR, ULK1, FAM161B, FEN1, SPOCK2, GNG3, SLX9, AZU1, CSNK2A2, BIN3, NUDT4, GLB1L3, DUSP5, ZNF91, OGDHL, ARL2BP, UBE3C, FBXO33, KCNMB4, STMN4, USP7, ZNF468, GPR107, PRRT4, POLR2C, PIP4P1, INA, CRYGN, FOXRED1, TTC9B, FAM171A1, RAPGEF1, MASTL, TTC19, RERG, GLT8D2, HPRT1, GPRASP1, LEO1, KISS1R, GSR, ASIC1, MFSD11, DDN, ADCYAP1, TRMT6, TMEM268, ADAM11, NAALAD2, NRGN, ZNF587B, KCTD14, ZNF778, PJA1, KCNA1, NTHL1, G6PD, ZSCAN29, TEF, PPP1R16B, PDCD7, UNKL, BEGAIN, DENND1A, EPS15L1, GBF1, BRCC3, STRN4, SLC35C1, REXO1, DDA1, APC2, DNAJC28, PPP5C, PHOSPHO1, GAD2, NMT2, ANKRD13D, TIMM50, ATP6V0D1, MAP2K5, PSMC1, RPH3A, KLHDC4, NEU3, C14orf132, KICS2, TSNARE1, SORL1, PRNP, PITPNM3, MANSC1, AGAP4, VAMP1, TOMM40, C19orf73, PAFAH1B1, KLHL9, LDAF1, ZNF592, TCP11L1, DLG2, PYGB, EXOSC1, RFPL2, AGTPBP1, CEP76, EIF2S3B, GALC, PLK5, HSFX1, GOLGA2, LENG9, AASDHPPT, CCDC6, SIRPA, TRHDE, PABIR2, SPRYD4, GLE1, UNC79, CLEC4G, ACYP1, VTI1A, CBX7, CHGA, NXPH4, ZNF845, PEG10, PRR14L, KBTBD7, ABCC1, VAPA, WIPF2, RNF20, AMBRA1, EXOC6, NAA20, B9D1, SRXN1, PTRH2, ZNF416, FASN, HIF1AN, JKAMP, GRK5, PRICKLE1, ATCAY, SDR16C5, TRIM66
Column: elife-70779-fig8-data2.xlsx-Raw_enrichment_results-Unnamed_83
Caption: of the adjusted p-value of each term. See also Figure 8—source data 1 and **Figure 8—source data 2**  Enrichment results of the genes in the consensus module (colored ‘turquoise’)

Genes (401): HEXIM1, NTHL1, FLCN, PGP, EGR2, P2RX5, GUCY1A2, VWA8, ZNRF1, PPP1CA, CELF2, NAPG, ACOT8, GPRASP2, KCND1, KLF16, ZNF106, B3GAT1, SCRT2, RUNX1T1, MICU1, CYP26A1, PNMA8A, GSKIP, ARVCF, CCDC106, CASKIN1, ELAVL2, TUBGCP4, HACD3, FHOD3, TMEM250, GPRIN2, UBL3, ASAP1, RBM20, CACNB3, BTBD1, GID8, LARGE1, TMEM70, PPP1R9A, LY6K, LIN7B, B3GALT5, ITPKA, DHRS13, SLC35A2, GALR2, DACT1, DTX1, LRRC4C, LTBP4, DENND1A, ZNF845, BEAN1, MAPK8, MAP1A, TM9SF2, KSR2, DAPK1, NOP9, AP3M2, GPR162, BORCS5, SYT12, PRNP, LRFN5, ERICH5, ZCCHC12, KCNA5, SMARCD1, PPM1H, PIANP, CPAP, CDYL2, BUB1B, R3HDM2, SIRT4, SYNGR1, C14orf132, IGHMBP2, ZNF410, PKNOX2, ESCO1, MLLT1, ADGRB1, DDHD2, ESYT1, MYO5A, PPFIA3, CBX8, TLE4, MAP6, CDK8, LPIN2, HECTD4, CELF1, TLNRD1, AARS1, TMEM200C, REXO1, USP5, TSPOAP1, EPS8L1, IKBKG, TRIM35, EGR3, PDXP, PSMD3, ZNF223, ASTN2, PCBP3, ARHGEF9, GATD1, BAG5, SMARCA4, VAT1, CCDC6, ASB2, SHFL, PUS7L, CALCA, EGLN2, PSD, SLC30A4, PRR36, ZSWIM3, TMEM268, ATP6V0D1, ALG12, NTN4, TBCEL, DPYSL4, GLS2, BAHD1, ESRRB, FJX1, AHSA1, HSP90B1, KIAA0753, INCENP, METTL22, AP2A2, VSTM5, HS6ST3, SEMA6B, CTCF, GRIN3A, RAB15, ZNF726, SUMO3, NUP50, NPIPA7, CLPTM1, CADM1, ZNF707, ZNF382, GAD2, TIMP2, SLC25A16, SLC22A17, USP11, ZNF365, SCRT1, NPAS1, CASK, FGF8, NOB1, ULK3, UNC119B, TIGD3, C11orf68, PTPRO, TOR1A, NCS1, PIM2, COQ6, NOPCHAP1, RPH3AL, MMS19, MATK, GTPBP3, CA4, PSMD13, DNAJB6, CD99L2, SREBF2, SLC27A4, NDN, PENK, NDRG4, HABP4, RASGRF1, SFXN3, GRIK4, ZNF587B, VPS11, PYDC1, NUDT10, IPO5, HACD1, INSM1, DCAF11, TM2D3, PDZD7, FOXK2, C12orf75, DMWD, SCYL1, MDGA2, CSTF3, CHRM4, EIF2AK4, GLB1L2, ALPK3, KCTD13, NOS1, PABIR2, DLK1, CPNE7, MED26, DOK4, CACNA1F, CSNK1G2, COL6A1, GRIN2A, UBXN8, LIPC, PSMD12, CEP76, SACK1H, KCNJ14, SIRAL2, ACTR3B, SUPT16H, TIMM50, GGA3, POLR1G, RHEBL1, ADAT1, RAC3, ELP3, CA10, PARG, SPRED1, KAT14, DUT, ARHGAP35, USB1, SLC23A2, ALKBH6, MOAP1, RAB40B, EPHB6, DCLRE1A, PRKAG2, TIRAP, GSK3A, PDCD11, ZNF814, MTHFD1, RNF112, PITRM1, RAB18, EEF2, TOP1, PUS1, EPN1, RNF24, METTL15, SLC38A1, USP35, CUL1, ZFP3, NOVA2, RTN4R, SMIM10L2B, TSC22D3, INPP5F, IMPDH1, LINGO1, SYTL2, SLC25A42, KCNC2, CLCN7, ZMYM3, TMEM223, APAF1, ABHD8, ZBTB45, KLLN, AP1M1, GABBR2, NUDT4, NIPAL2, EID2B, NRIP3, TMX4, TK1, TUBA1B, KLHL35, ERCC2, SPTAN1, RAP1GAP2, RASL10A, MAP1LC3A, KRT17, SLC26A11, MINDY3, RFPL2, SETX, NUDT21, TMEM186, DESI1, PARP6, LHX2, FAIM2, CTXN1, CORO6, ASH2L, PNPLA3, ZNF556, GART, RBFOX3, UPF2, DGKH, MRM3, PRPSAP1, CREBL2, TPX2, CDT1, ZNF430, TBC1D30, POLR2C, MAGEL2, ADGRA1, TIPE1, KRABD5, CACNA1C, KLHDC10, U2AF1, ZNF551, PPP1R37, FMNL1, POLR2E, SYCE1, RAPGEFL1, FKRP, FOXRED1, BRSK1, OSBPL8, ZNG1C, TDP1, R3HDM4, TERF2, ZFYVE1, GRINA, DPF1, UBQLN1, ATG13, PDYN, FAM117A, ARHGEF25, SLITRK4, MAPK6, XPOT, ADCYAP1, TMEM191B, MAPK1, AMN, MADCAM1, LYNX1, CDS2, SLC2A14, LYPD5, ACBD4, UBASH3B, CCDC88C, MASTL, RAB12, ZMAT4, DNM1L, NOMO3, METTL2A, KL, DHRS11, FRMPD4, CENPV, EEF2K, YWHAH, TOP6BL, NANP, NLRP2, STK35, RNF128, CCNP, KREMEN2, SNX32, ZW10, TRIM74
Column: elife-70779-fig8-data2.xlsx-Raw_enrichment_results-Unnamed_84
Caption: of the adjusted p-value of each term. See also Figure 8—source data 1 and **Figure 8—source data 2**  Enrichment results of the genes in the consensus module (colored ‘turquoise’)

Genes (398): MPPE1, DYNC1I1, MAP6, WASHC2A, PTPRN2, PTPRS, KRT17, MBNL2, KAZALD1, LETM2, RNF43, EFR3A, YEATS4, CLDN6, NRBF2, ARC, PIM2, STAMBPL1, CBX8, RMC1, FDX2, CELF4, BCL7B, CSNK1D, MAPK8IP3, DDX24, CD27, EPB41L3, PAK3, MOSPD1, AP2A2, RALBP1, FGF14, PRPS2, IPO7, PGP, USP20, MYPOP, ZNF786, PRNP, GRIPAP1, ZBTB25, ZNF671, CCDC120, SLC2A3, STARD5, AKAP11, CANT1, AKAP10, MCTS2, SNX32, DDA1, SLC25A41, PCNT, LRRC57, AARS1, LHX2, FAM131B, NYNRIN, ZNF653, CDS2, LY6E, DOC2A, WAC, NR4A3, PSMD13, PTK2B, PLD3, GRINA, BAIAP2, SPATA2L, NIPSNAP3B, STAM, NTRK3, DAAM1, SLC25A45, NUP88, TMEM38A, P3H3, NBEA, IGFL4, FTCD, RNPS1, CA12, TENM4, TRMT6, PKP3, ARL4D, ALG12, C11orf71, RAB18, KICS2, ACOT4, KSR2, PACSIN2, HEXIM1, SREBF2, YARS2, SGSH, RHBDL1, ZNF382, GALNT11, NPIPA9, DPAGT1, ZNF91, GSKIP, ZSCAN2, ADAMTS10, SMIM10L2A, PDXK, POLE, TOM1L2, RMI1, JPH1, RTN4R, HSD17B12, NUAK1, TMEM117, ZNF875, IPO4, TTC39C, NKRF, C19orf73, KLHDC2, WSB2, RBFOX2, SYN3, CARMIL2, TRUB1, MAP2K1, TSC1, TMOD1, VSTM5, STK24, TBCD, KATNB1, PPP1R13B, TGFBR3L, ZFP1, MMP24OS, NPAS1, SYNDIG1, DDX21, ZNF106, TMED3, SPIDR, BCL2L10, KLF16, NDN, ELMOD1, PPP1R37, MAP1S, SLC9A7, TRIP11, ZNF385C, RUSF1, ZCCHC3, RSPO4, PTPRT, VSTM2B, KIAA1549L, TIRAP, TVP23A, SEC16A, DKC1, CRHR1, WASF3, PTGES3, PIP5K1B, NEFH, CDH13, ZNF41, P2RX5, PANX2, PNOC, KCNA4, CIC, C12orf75, NONO, PMM2, ANKRD26, LBHD1, TBCEL, MUC6, SLC39A4, C1QL3, SULT2B1, RTL6, HLF, B9D2, RASGRP1, ZBTB7A, MROH1, HSFX1, NKX6-3, C11orf58, ELK3, IRF2BPL, GPR19, TUBA1B, TPCN2, PRRG3, ST3GAL2, FKBP4, BUB1B, EEF1A2, DOK4, TLK2, PGS1, DOP1B, FANCM, ARSG, TBC1D10C, ZER1, FBXL15, COPS2, STT3A, BCL11B, DGCR2, GCHFR, HS3ST2, CCDC144A, CPNE7, B3GAT1, AKR1E2, HSD11B1L, HMCN2, CIBAR1, TK1, POLR2E, USP7, PTPRM, SMIM10L2B, GRK2, ZNF582, KCNS2, PSMC1, RPP25, KBTBD4, TRIM32, RHOBTB2, MRPL42, ASIC1, ECD, ARPP19, MMP15, PPFIA2, SELENOV, UPF2, MED26, SLC37A1, CABP1, CDC123, GNS, PPIP5K1, MSL1, ZSCAN1, ANKRD52, CYGB, TMEM25, NTN4, ATP8A2, NEURL1, CELF6, YJEFN3, GEMIN4, CSRNP2, PDK2, RND1, PKD1, TOM1, DGKH, FRMD3, RBP4, INHBC, PTPRA, BBIP1, STK35, CRK, ZNF329, GLCE, NUDT11, SCAI, STK32C, AMER1, BPNT2, IL11, SPPL3, TAFA5, EGR2, EIF2S1, PANX1, OGDHL, CMTM4, ZNF222, KATNAL1, ARHGDIG, PSMC4, ASTN2, TM9SF4, CPA4, PTMS, APPBP2, SLC17A7, ZFR2, KNDC1, MYADM, POLR1G, HCN2, NECAB2, SFXN3, JSRP1, AP1G2, SYT12, PRPH, LBHD2, PPP1R3F, ANKRD54, API5, TECTA, GOT2, RFPL2, AMBRA1, MGAT3, HSPA8, CDKN1B, EXOC3L2, GLT8D2, SPINT2, SACK1H, TBC1D13, B4GALNT1, DUS1L, MAP3K14, MYBBP1A, DDX54, OPA3, GNAZ, POLR3F, PPP1R12C, SEZ6, SLX9, GRB2, DGAT2, STAR, IQSEC3, SLC23A2, PLCB4, PI4K2A, SCARF2, THEM6, ACTR6, PARD6A, EFNA2, CSTPP1, NPM3, PRPSAP1, AMIGO2, CKMT1B, CDK20, CALM3, MEX3B, ENO2, CSNK1G2, OSBPL8, GABRB3, ALKBH1, UNC79, PVR, DPP6, REM2, DISP2, TBC1D8B, CMIP, LOC122526780, SYT15, POP1, SLC6A4, EPN1, PLEKHA5, IDH3A, TUSC1, TSGA10IP, METTL2B, DUSP14, WDR74, SYNDIG1L, ZNF267, UBE2O, RTL1, GPRASP3, OGFOD1, TACC2, CTSA, BBC3, NRG1, ZNF57, EXOSC6
Column: elife-70779-fig8-data2.xlsx-Raw_enrichment_results-Unnamed_85
Caption: of the adjusted p-value of each term. See also Figure 8—source data 1 and **Figure 8—source data 2**  Enrichment results of the genes in the consensus module (colored ‘turquoise’)

Genes (396): DRG2, WAC, BBC3, LRRN4, YBX2, ZNF875, POU6F1, OTUD5, TP53AIP1, ANKRD24, SCAI, RNF157, SPATS2, ZFP28, MASTL, KCNIP2, WNT11, HAUS2, CSNK2A2, SIRAL2, RBM23, PKP2, GNB5, ZSCAN1, LONP1, GABRA5, PARD6A, RHOV, THAP11, VSTM2B, CDK17, SYT5, SLC25A16, HEXIM2, ANKRD42, STRN3, RAPGEFL1, NOVA2, SYT15B, PRMT1, SC5D, GRK2, TRAF3, NIPAL2, DIPK1B, CES3, SESN3, STXBP6, NCBP1, FASN, LY6K, ZNF248, LRRC57, PRPH, CAMKK1, GFRA1, KAZALD1, SYN3, CDK16, CYB561, XYLT2, CAMK1D, NELL2, MAPT, SLC17A7, FOXRED2, BRCC3, THOC5, PDP1, ZNF521, FAHD1, SNURF, SLC8A2, ABCA3, PGAM5, ACTN1, REXO5, EIF5, ATP1A3, LRRC55, AKAP5, PHLPP2, SPIN1, FOXK2, CKMT1A, TMEM106C, TCAF1, DISP2, SNN, FRMPD3, DHDH, PLD6, RNF6, SNAPC2, GNB1L, REXO1, KCNQ3, SLC23A2, TDRD9, BICDL2, SIX4, CMAS, C2CD2L, RIT2, CPEB1, NCAPG2, ZWILCH, MIP, COG1, ZNF592, SYN1, PGAP6, DNAAF2, MBOAT7, LY6H, CATSPERG, QTGAL, RLIM, CYGB, KIFC2, MAP1S, ZC3H12B, LYNX1, CBX4, GRINA, RBM12, PPP5C, APBA1, TPX2, ANKEF1, SLC9A6, GDE1, KIF23, RILP, CLMP, TOMM40, PLAA, DENND6B, TTLL1, AVPI1, TMEM145, PWWP2B, EIF3L, ZNF77, RPAIN, MARCHF9, TEX30, SOCS7, PKP3, SCARF2, SMIM10L2A, DOLK, NECAB2, DEGS2, ACP2, UBQLN1, RBBP7, DLX5, FBXW2, AGTPBP1, ANKRD29, MINAR1, SLC38A8, TLCD3B, PKNOX1, FANCA, CCDC25, PRPS1, ENTPD6, MESP2, MCM4, ST3GAL2, NTN4, CASKIN1, YWHAZ, FKBP11, TP53RK, LRRC37A, ANKS1B, DNAJC9, HERC1, LPIN2, CBARP, FZD3, ZNF410, BAG4, C19orf12, PLEKHA1, HTR5A, WDR45, PRIM1, CD82, USP27X, CDH22, TBC1D30, GNB3, CADM1, GPR107, NRSN2, KCNH4, LTBP2, BCR, MAGED1, HACD1, SLC35G1, RIC8B, TUBGCP2, C10orf95, SCX, VAPA, CHGA, CANT1, SEC23B, LRRC56, SRSF6, HSD17B12, IL17RA, DUSP26, ZFTA, VCPKMT, MOV10L1, SIM2, ZNF544, ZNF780A, STRN4, ANKRD16, VRK1, PPP1CA, ECSIT, ATG13, RASD2, DNAJA4, BLOC1S3, FBXO3, EIF1AD, DHRS2, DCLK1, IQSEC3, JMJD6, USP22, PTPRR, TRMT6, ARIH1, TSPAN19, ASAH2B, CEP41, FBXO22, CSNK1G2, CDKN1B, DNAJC24, ERC1, COMMD3, SCYL1, RHOT1, RITA1, MROH1, TRIM32, SLC2A6, FAM110B, CDH8, PGS1, KIFBP, TSGA10IP, RBP5, DPCD, PCNT, CDYL2, CTR9, CCDC120, CARM1, GNRH2, CRK, POLR3B, CS, NUP93, PBX4, QPCTL, MEX3B, TM9SF2, HAPSTR1, HSPH1, EARS2, MMD, GPR12, ZNF425, TBC1D13, WDR24, ALOX15, ZNF559-ZNF177, ZNF574, STN1, PLEKHA2, ITFG2, SLC35F2, INHBE, TOLLIP, OTUB2, TMEM74B, PIK3R2, CRB3, TGM1, HAP1, SEL1L, CBX8, CHMP7, PDE2A, CFAP410, GARIN1B, UBE2O, TXNRD1, CD99L2, SYT1, ASS1, ENOX1, TMEM200C, AKAP11, STX17, SEC61A2, KNSTRN, TNFRSF13C, ARHGDIA, SLC25A17, TAOK3, MAP3K10, SEPTIN6, VAMP1, FAM234B, GPR176, TAL2, PARG, CCNF, GALK2, GDAP1, TMPRSS9, PITPNM1, AP3D1, ATCAY, NRBF2, ITFG1, MUC6, XRCC2, SAFB, AFG3L2, PPP4R4, MYZAP, CALM1, STMN3, TRIM69, SLC26A11, GNPTAB, ZNF540, BSCL2, ANK1, ZNF223, UNC119B, USB1, GLRA2, TRIM37, GPR162, MPP3, MARK4, PATE2, PANX1, KRABD5, HSPA5, FGF22, KLHL22, SHC3, RAP2A, PNMA3, KIF3B, MAB21L1, WIF1, PCBP3, RAB12, FOXJ2, GTPBP3, NOP56, ZNF628, HTR2C, STX1A, KPTN, SHANK3, KIF20B, XPOT, CAMKK2, MC1R, SPTBN4, ELAVL1, NCR3LG1, CIPC, BCAS3, SIN3B, DDX6, GIT1, ADRA2A
Column: elife-70779-fig8-data2.xlsx-Raw_enrichment_results-Unnamed_86
Caption: of the adjusted p-value of each term. See also Figure 8—source data 1 and **Figure 8—source data 2**  Enrichment results of the genes in the consensus module (colored ‘turquoise’)

Genes (408): C19orf12, FAM161B, UBFD1, ZNF267, ZNF317, RMI1, CCNA1, RCN1, CST6, TOLLIP, TTC9B, IFFO1, RBFOX3, REX1BD, DAB2IP, DNAJC5, RNF34, ACTR6, KCNS2, JMJD6, ZNF213, PI15, ZSCAN22, ANKRD13D, COCH, AP3D1, RBP5, WIPF2, TMPRSS9, KITLG, MANSC1, PRDM10, ERC1, UBASH3B, SPRYD4, TRHDE, CLPTM1, MINK1, NBEA, SNPH, CERK, CDH2, TMEM191B, CPNE6, BRINP1, NOS2, NOG, MROH1, HLCS, HTR7, THUMPD1, TMEM266, RASL11A, EXTL3, WARS1, EXOC3L2, LMNTD2, MEIS3, FAM234B, SLC30A4, TIMP2, PLBD2, HSD11B1L, HAUS2, MRPS16, LBHD2, NPTX1, COL2A1, WNT3, AREL1, DDHD2, ATP2A3, GABRB3, ARL2BP, BCL11B, SPPL3, EIF2AK4, SCX, MLX, GRIN2A, TMEFF1, MAGED4B, NOP9, EFNA2, NSDHL, C14orf132, ENTPD4, ABTB3, RAB18, SLC4A8, SUDS3, PHKB, ZNF706, MACROD2, ESRP2, DDX25, SSTR3, SEPTIN3, TPK1, CRABP1, ARK2N, BEAN1, EIF4G2, ATL1, FGF8, ZNF470, LDAF1, CACNB1, LIN7A, PIP4K2C, HSPA12A, NUMBL, DDX10, ERICH6B, CHAC1, DNMT3B, ACY3, RIMS4, DMWD, LYSMD2, INPP5A, GALC, TRMT6, PYCR3, ARMH3, GNAL, MYO5A, CCNP, SCN3B, LRRC56, WNT5B, ZNF540, MEST, PJA1, FMNL1, KCNH4, ZNF626, SERP2, ATOH7, NDRG4, HSDL1, CDK8, RABL6, SPATS2, MAPK8IP2, ELK1, ARF3, NIPSNAP1, ZSCAN18, GABRG3, VTI1A, RAB40C, KCTD17, CDC123, FBXL16, PTPRM, KLHL22, TLE6, ZDHHC22, MOAP1, ZPR1, CLCN5, TSC22D3, ADAMTSL2, FLCN, SPINDOC, PGS1, TNFSF9, SYNGR3, ELP3, KCNMB4, METTL1, ZNF774, PRMT1, HOMER2, PSPN, REPS2, ZSCAN5B, UBXN2B, CSNK1G1, ZC3H7A, ZIK1, SCRT1, DKK1, RHBDL3, ANKLE2, SHD, CYGB, CKAP5, CCDC120, GVQW3, TRIM69, SMIM45, TG, EPB41L3, GNG3, SLC25A16, WDR45, HSPA5, SLC38A1, AMDHD1, FKRP, LRRC49, LY6E, KCNB1, BAIAP2L2, YIPF2, CTXN1, PNMA6A, ME3, MAMDC2, LDOC1, CYB561, TBC1D30, GNG7, CAPRIN1, SIRPA, SPIRE2, ZNF41, ZFYVE27, SLC24A3, MAGEE1, TMEM62, PLCB1, OCEL1, KCNH6, THEM6, NEURL4, SLC9A6, KCNJ11, UNC5D, KIFBP, KCNH3, NCS1, ARHGEF17, EID3, PTF1A, SNX32, SLC68A1, STAM, WASHC2A, CCDC3, MADD, CDH24, PVR, ESYT2, NPTN, MBTPS1, TEF, ZNF398, TBC1D16, TLL2, EFL1, HSD11B2, EFNB2, SLC37A4, SLC43A2, U2AF1, PPP4R4, MAGIX, DCLK1, TSPAN18, EN2, EPB41L1, PI4KA, SPATC1L, CORO6, MAPK8, ZNF25, ZNF821, PIWIL4, KLF16, CCNY, NAB2, SORL1, LCTL, PALM, PHLPP2, TBC1D10C, GLS2, DEF8, CLSTN3, ZNF526, MMP15, BRSK2, AP1S2, NKRF, SKIDA1, BAG5, ALPK3, OPN1SW, SPINT2, PIN1, ALDH1A2, IL17RA, AP3M2, GSK3A, CLP1, PRPSAP1, MAP1S, LARGE1, DNAJA1, DIRAS2, KIF21A, TM9SF2, PRDM12, KNSTRN, AP2A1, GABPB1, TAF4B, INSL3, SNTG1, TBCD, MAPK3, FBH1, NDUFAF6, UBE2S, MPP2, ZNF628, TACR2, SPRED3, EPN3, AVP, NMRK2, FOXH1, NANS, CCNF, CEMIP, PLCXD1, GINS1, CDC25B, DAPK1, C2CD5, BAHD1, MAFG, CSNK2A1, GALNT16, PANX2, SULF2, CABIN1, NAPA, PTPA, GRIN2B, RIC8B, C1GALT1C1, CCNE1, CSNK2A2, FAM24B, RAB12, NECAB2, ACVR1B, CSNK1D, VAPA, EDC4, SPRING1, ESRRB, PHLDB3, ABCG4, CALY, LRRC37A2, DOLK, ABCD2, RTN4RL1, SHC3, APAF1, SEH1L, PARPBP, ACTR3B, SPTB, ASPG, TAC1, MAPKAP1, ABHD11, PNMA8A, ERCC2, CD82, YPEL2, EIF1AD, SLC38A6, NLRP2, MLST8, TEDC2, SRP54, ALKBH5, PPP5C, TTC7B, ZNF584, KLHDC2, GAL3ST3, BMP2, KCTD2, MPPED1, RAD23B, PCCA, RTL10, SUMO3, XKR7, ADAM9, CEP126, P3H3, RHNO1, DHPS, KIAA0753, BTRC, SLK, LHB, FGF13, VAC14
Column: elife-70779-fig8-data2.xlsx-Raw_enrichment_results-Unnamed_87
Caption: of the adjusted p-value of each term. See also Figure 8—source data 1 and **Figure 8—source data 2**  Enrichment results of the genes in the consensus module (colored ‘turquoise’)

Paper: PMC9005191 (part 10 of 167)
